Paper: PMC7598174
Gene lists read by software from the paper's tables and supplementary files (Rummagene). Names were converted to human gene symbols, whatever the organism studied; row order is not kept.

Column: cancers-12-02734.nxml--Correlated_Gene
Caption: of HDAC9 positively correlated with those of stemness-related genes, mesenchymal genes, and cell-cycle regulators (**Table 1**)  List of genes correlated with HDAC9 expression in 373 HCC samples in the The Cancer Genome Atlas (TCGA) databaseMesenchymal markersVIMSNAI1TWIST1ZEB1ZEB2Stemness markersCD44ALDH1L2ALDH1A3KRT19Proliferation markerCCND2Hepatic markersHNF1AHNF4AFOXA2
Genes (13): TWIST1, ALDH1L2, HNF4A, FOXA2, CD44, CCND2, VIM, SNAI1, HNF1A, ALDH1A3, KRT19, ZEB1, ZEB2
